Paper: PMC11209979
Gene lists read by software from the paper's tables and supplementary files (Rummagene). Names were converted to human gene symbols, whatever the organism studied; row order is not kept.

Column: 12885_2024_12549_MOESM3_ESM.xlsx-Sheet1-Unnamed_5
Genes (122): ESYT1, FLNA, CNNM4, SLC12A9, LRBA, PBRM1, MYO1D, HIF1AN, S100A6, SMC4, GPR107, CPNE1, SCP2, CSTF2, U2AF2, NAA15, PTRH2, TRIP12, PSMA4, RAC1, SLC12A7, RNF185, EIF4A1, SEH1L, GNA11, TRPM4, CD44, GPS1, ATP2B1, PSMA6, EPHA2, NCAPG, PFKP, GMPS, MORC3, PICALM, TOP2B, TJP2, SLC2A3, UBE2E1, RTN4, PNKP, EPPK1, KIF23, SYNCRIP, CDK9, ARF1, UBA1, CDC42, OGT, RPLP0, AAAS, TAP2, ST14, RAB2A, TUBB8, PSMC6, HNRNPU, RHOA, RNF114, SMPD4, TUBA1B, PABPC4, NOTCH2, PFDN6, ZC3H14, PSMD13, HDAC2, TNFRSF10B, SAE1, HSP90AA1, TGOLN2, EEF1D, CANX, DNAJC13, DNAJA2, DNAJB12, BTF3, RPS3, TPD52, CCT4, MTX1, EWSR1, NASP, VCP, VDAC1, ATP6V1F, ANXA2, MSH6, PSMC2, PRKDC, AUP1, AHNAK, RPS2, PRKAG1, TMEM87A, RPS27, LMNB2, VAPA, POLR2B, CTNNA1, DENND4C, BAX, JUP, PLD3, MED16, EEF2, PSMC4, ABCC4, TMPO, TXNRD1, IMPDH1, SF3B3, ACTG1, TOM1L2, PODXL, MCM6, SEPHS1, PSMA5, TSPAN14, RAB11FIP1, MCM3AP

Column: 12885_2024_12549_MOESM3_ESM.xlsx-Sheet1-Unnamed_9
Genes (7): SPECC1L, JAGN1, PALLD, CD44, TNFRSF10B, SBDS, BRAT1
